Gene lists read by software from the paper's tables and supplementary files (Rummagene). Names were converted to human gene symbols, whatever the organism studied; row order is not kept.

Genes (23): RPS8, RPS23, CCT8, RPS27, CCT4, RPS28, SRSF2, SNRPB2, HMGB2, NPM1, HNRNPK, RPS5, RPS6, DHX9, VRK1, HNRNPA0, RPS25, RPS7, PCNA, RPS24, RPS20, SMARCC2, SMC4
Column: oncotarget-08-77061-s003.xlsx-Cellular_Components-Unnamed_63
Caption: replication fork and the cytoskeletal regulatory Arp2/3 and CCT complexes (Supplementary Figure 2A and **Supplementary Table 2**)

Genes (22): HNRNPA0, ZC3H15, CCT7, SET, RPL28, EIF3D, PPIB, PABPC1, RPL7, RPSA, SUPT16H, RPS28, VRK1, CCT8, HDLBP, RPL29, RPS7, RPS8, STIP1, RPS24, HNRNPD, RPS5
Column: oncotarget-08-77061-s003.xlsx-Cellular_Components-Unnamed_64
Caption: replication fork and the cytoskeletal regulatory Arp2/3 and CCT complexes (Supplementary Figure 2A and **Supplementary Table 2**)

Genes (20): RPS7, RPS28, SUPT16H, HNRNPF, RPL3, SMARCC2, RPS8, RPSA, RPS21, RPS26, RHBDF1, PARP1, ARPC3, PCNA, CKAP5, RPL18A, SRSF2, CCT4, SNRPB2, HTATSF1
Column: oncotarget-08-77061-s003.xlsx-Cellular_Components-Unnamed_65
Caption: replication fork and the cytoskeletal regulatory Arp2/3 and CCT complexes (Supplementary Figure 2A and **Supplementary Table 2**)

Genes (24): HNRNPH1, RPL22, PCNA, RPS7, SMARCC2, RPS27, DNAJB1, RPL5, SLC4A1AP, SUPT16H, PARP1, RPL26, RPL6, PSMC4, RPS23, CALR, RPL29, RPL9, HTATSF1, EPRS1, DDX1, RPL28, SRSF2, SYCP2
Column: oncotarget-08-77061-s003.xlsx-Cellular_Components-Unnamed_66
Caption: replication fork and the cytoskeletal regulatory Arp2/3 and CCT complexes (Supplementary Figure 2A and **Supplementary Table 2**)

Genes (21): SRSF2, CALR, RPL21, RPS28, RPS9, EPRS1, RPL18A, CKMT1A, RPS20, NPM1, RPL29, PSMD12, PARP1, RPL9, PCNA, SLC4A1AP, SRSF1, HNRNPL, SUPT16H, HNRNPC, RPS24
Column: oncotarget-08-77061-s003.xlsx-Cellular_Components-Unnamed_67
Caption: replication fork and the cytoskeletal regulatory Arp2/3 and CCT complexes (Supplementary Figure 2A and **Supplementary Table 2**)

Genes (22): RPL8, DNAJB1, PABPC1, RPL23A, RPL27, PSMC1, RPSA, PCNA, RPS20, RPL7, HNRNPA3, RPS7, CCT4, RPL23, RPL3, SPIN1, RPS9, RPL10A, CKMT1A, HNRNPH1, SRSF1, HNRNPL
Column: oncotarget-08-77061-s003.xlsx-Cellular_Components-Unnamed_68
Caption: replication fork and the cytoskeletal regulatory Arp2/3 and CCT complexes (Supplementary Figure 2A and **Supplementary Table 2**)

Genes (21): RPL4, SMARCC2, PABPC1, NPM1, EIF2A, DHX9, PARP1, RPS25, DNAJB1, RPS6, CCT4, RPL5, RPL13A, HNRNPA3, RPL18A, RPL6, CCT7, SRSF1, SPIN1, RPS21, RPL23A
Column: oncotarget-08-77061-s003.xlsx-Cellular_Components-Unnamed_69
Caption: replication fork and the cytoskeletal regulatory Arp2/3 and CCT complexes (Supplementary Figure 2A and **Supplementary Table 2**)

Genes (22): EIF3D, RPS25, ZC3H15, RPL22, EIF2A, CCT4, RPL9, LYAR, PCNA, RPL7A, RPS23, RPL18A, ACTL6A, RPS5, YBX1, HNRNPA1, PARP1, RPL24, HNRNPD, RPS21, HNRNPH1, CCT8
Column: oncotarget-08-77061-s003.xlsx-Cellular_Components-Unnamed_70
Caption: replication fork and the cytoskeletal regulatory Arp2/3 and CCT complexes (Supplementary Figure 2A and **Supplementary Table 2**)

Genes (22): GEMIN7, HNRNPH1, RPL8, RPL21, RPS20, RPS23, SRSF1, RPL3, SUPT16H, MAP4, RPS26, RPL18A, SUB1, RPS5, YBX1, RPS27, RPS6, RPS2, RPS24, CCT8, RPS8, YBX2
Column: oncotarget-08-77061-s003.xlsx-Cellular_Components-Unnamed_71
Caption: replication fork and the cytoskeletal regulatory Arp2/3 and CCT complexes (Supplementary Figure 2A and **Supplementary Table 2**)

Genes (21): APEX1, SBDS, RPS27, RPS7, RPSA, RPS5, SUPT16H, RPL5, RPS24, PCNA, YBX2, VRK1, LYAR, PABPC1, RHBDF1, MTHFD1, SRSF1, RPS8, NPM1, RPL22, PARP1
Column: oncotarget-08-77061-s003.xlsx-Cellular_Components-Unnamed_72
Caption: replication fork and the cytoskeletal regulatory Arp2/3 and CCT complexes (Supplementary Figure 2A and **Supplementary Table 2**)

Genes (20): RPL28, PCNA, HNRNPD, RPS9, MAP4, HNRNPK, RPS21, RPSA, RPS2, RPL10A, LYAR, PKM, RPS7, MTHFD1, RPL21, DHX9, DNM2, CCT7, GTF3C4, RPS3A
Column: oncotarget-08-77061-s003.xlsx-Cellular_Components-Unnamed_73
Caption: replication fork and the cytoskeletal regulatory Arp2/3 and CCT complexes (Supplementary Figure 2A and **Supplementary Table 2**)

Genes (19): RPL3, RPS28, ACTB, CCT7, RPS8, MAP4, RPS6, RPL4, NMT1, PARP1, RPS23, FTSJ3, PSMB1, DHX9, PKM, ZC3H15, RPS2, COPB2, SBDS
Column: oncotarget-08-77061-s003.xlsx-Cellular_Components-Unnamed_74
Caption: replication fork and the cytoskeletal regulatory Arp2/3 and CCT complexes (Supplementary Figure 2A and **Supplementary Table 2**)

Genes (19): RPL29, RPL7A, CKMT1A, DDX5, ANP32A, RPS3A, CCT4, RPL5, RPL7, SRSF1, RBBP4, SUB1, HNRNPF, RPS24, PARP1, ZC3H15, DHX9, YBX1, COPB2
Column: oncotarget-08-77061-s003.xlsx-Cellular_Components-Unnamed_75
Caption: replication fork and the cytoskeletal regulatory Arp2/3 and CCT complexes (Supplementary Figure 2A and **Supplementary Table 2**)

Genes (19): RPSA, SSRP1, SPIN1, FTSJ3, SBDS, RBBP7, RPL18A, RPS7, ANP32A, ARPC3, SRSF1, RPS20, SUB1, RPL9, HNRNPA1, RPL10A, DYNC1H1, CCT4, RHBDF1
Column: oncotarget-08-77061-s003.xlsx-Cellular_Components-Unnamed_76
Caption: replication fork and the cytoskeletal regulatory Arp2/3 and CCT complexes (Supplementary Figure 2A and **Supplementary Table 2**)

Genes (19): DHX9, RPL23, NUP153, RPL4, RHBDF1, RPS5, RPS21, DYNC1H1, RBBP4, RPL18A, HTATSF1, MCM3, RPS3A, YBX1, DDX1, CCT8, ABCE1, PSMB1, SPIN1
Column: oncotarget-08-77061-s003.xlsx-Cellular_Components-Unnamed_77
Caption: replication fork and the cytoskeletal regulatory Arp2/3 and CCT complexes (Supplementary Figure 2A and **Supplementary Table 2**)

Genes (18): RPS23, COPB2, FTSJ3, RBBP7, RPL37A, NUCLEOLIN, EPRS1, RPL6, NPM1, RPL18A, HNRNPA0, YBX1, SUB1, H1-4, ABCE1, RPL7A, CCT8, DDX1
Column: oncotarget-08-77061-s003.xlsx-Cellular_Components-Unnamed_78
Caption: replication fork and the cytoskeletal regulatory Arp2/3 and CCT complexes (Supplementary Figure 2A and **Supplementary Table 2**)

Genes (17): COPB2, HNRNPF, MCM4, EPRS1, H1-4, RPS20, RBBP4, RPL13A, DYNC1H1, RPS8, DDX3Y, RPS24, RACK1, TRIM28, RPS9, EIF2A, MCM3
Column: oncotarget-08-77061-s003.xlsx-Cellular_Components-Unnamed_79
Caption: replication fork and the cytoskeletal regulatory Arp2/3 and CCT complexes (Supplementary Figure 2A and **Supplementary Table 2**)

Genes (19): KIF11, YWHAB, ABCF1, DYNC1H1, RPS9, RPL22, HNRNPD, NUCLEOLIN, RPS7, SSB, H1-4, RPS6, RBBP4, PABPC1, MCM5, RPS2, RPSA, RPL9, H1-3
Column: oncotarget-08-77061-s003.xlsx-Cellular_Components-Unnamed_80
Caption: replication fork and the cytoskeletal regulatory Arp2/3 and CCT complexes (Supplementary Figure 2A and **Supplementary Table 2**)

Genes (19): ANP32B, RPL23A, CCT7, RPS21, RUVBL2, H1-3, RBBP4, MCM3, DHX9, DDX5, RPL8, SRSF1, RPS3, RPS9, RPL3, RPS6, H1-4, MCM4, RPL21
Column: oncotarget-08-77061-s003.xlsx-Cellular_Components-Unnamed_81
Caption: replication fork and the cytoskeletal regulatory Arp2/3 and CCT complexes (Supplementary Figure 2A and **Supplementary Table 2**)

Genes (19): NPM1, SPIN1, CKAP5, PKM, H1-3, SRSF2, HNRNPA1, ANP32B, RPL5, RPS23, RPS6, RBBP7, RBBP4, RBM39, H1-5, SSB, RPL37A, MCM5, DDX5
Column: oncotarget-08-77061-s003.xlsx-Cellular_Components-Unnamed_82
Caption: replication fork and the cytoskeletal regulatory Arp2/3 and CCT complexes (Supplementary Figure 2A and **Supplementary Table 2**)

Genes (17): EIF2A, DECR1, RUVBL2, RUVBL1, HNRNPA1, RPL24, COPB2, HNRNPD, H1-5, H1-3, RPS5, DDX5, RPS24, SLC4A1AP, SUB1, CKMT1A, MCM4
Column: oncotarget-08-77061-s003.xlsx-Cellular_Components-Unnamed_83
Caption: replication fork and the cytoskeletal regulatory Arp2/3 and CCT complexes (Supplementary Figure 2A and **Supplementary Table 2**)

Genes (17): RBBP7, RPL3, HNRNPC, RPS5, TUFM, RPS3A, HNRNPA1, ILF3, RPS9, H1-5, HNRNPA0, RBM39, DECR1, NUCLEOLIN, SRSF5, YBX1, RPSA
Column: oncotarget-08-77061-s003.xlsx-Cellular_Components-Unnamed_84
Caption: replication fork and the cytoskeletal regulatory Arp2/3 and CCT complexes (Supplementary Figure 2A and **Supplementary Table 2**)

Genes (17): MCM5, CCT4, GTF2I, MGMT, RBBP7, RUVBL1, RPL5, PABPC1, RPS5, RPS8, MRGBP, YBX2, DHX9, HNRNPA0, SSB, RUVBL2, DYNC1H1
Column: oncotarget-08-77061-s003.xlsx-Cellular_Components-Unnamed_85
Caption: replication fork and the cytoskeletal regulatory Arp2/3 and CCT complexes (Supplementary Figure 2A and **Supplementary Table 2**)

Genes (16): TUFM, HNRNPC, RBM39, RPS8, MTHFD1, RPS6, RUVBL2, G3BP1, RPS7, RPL23A, EWSR1, HNRNPA0, CKAP5, RPL18A, GTF2I, RPL35
Column: oncotarget-08-77061-s003.xlsx-Cellular_Components-Unnamed_86
Caption: replication fork and the cytoskeletal regulatory Arp2/3 and CCT complexes (Supplementary Figure 2A and **Supplementary Table 2**)

Genes (15): RPL10A, PFKM, PRKDC, RPS8, RPSA, DDX5, RUVBL1, RBM39, RPS7, MGMT, CCT7, RUVBL2, PKM, CCT8, RHBDF1
Column: oncotarget-08-77061-s003.xlsx-Cellular_Components-Unnamed_87
Caption: replication fork and the cytoskeletal regulatory Arp2/3 and CCT complexes (Supplementary Figure 2A and **Supplementary Table 2**)

Genes (16): RPL35, CCT7, RPS6, RPL4, CCT6A, HNRNPA1, COPB2, SRP9, RBM39, SUPT16H, RUVBL1, DDX1, DHX9, RPL36, SRSF2, RPS7
Column: oncotarget-08-77061-s003.xlsx-Cellular_Components-Unnamed_88
Caption: replication fork and the cytoskeletal regulatory Arp2/3 and CCT complexes (Supplementary Figure 2A and **Supplementary Table 2**)

Genes (17): RPS5, TUFM, RPS4X, RPA1, MGMT, PRKDC, SRSF2, PCNA, RPS7, SRP9, RPL7A, ANP32A, ZC3H15, CKMT1A, RPL18A, RUVBL1, RPS9
Column: oncotarget-08-77061-s003.xlsx-Cellular_Components-Unnamed_89
Caption: replication fork and the cytoskeletal regulatory Arp2/3 and CCT complexes (Supplementary Figure 2A and **Supplementary Table 2**)

Genes (17): CKMT1A, SRSF2, PRPF19, TUFM, SUB1, HNRNPA1, SRP9, RPL35, RPL37A, ARCN1, YWHAZ, SRSF5, RPL36, EPRS1, DYNC1H1, MAP4, RPS20
Column: oncotarget-08-77061-s003.xlsx-Cellular_Components-Unnamed_90
Caption: replication fork and the cytoskeletal regulatory Arp2/3 and CCT complexes (Supplementary Figure 2A and **Supplementary Table 2**)

Genes (18): UBTF, RPA1, TUFM, EIF4A1, USP7, PRKDC, YWHAZ, SRSF5, ABCE1, CCT4, RPS8, SF3B1, PABPC1, RPL23A, RPL27A, HNRNPH1, EEF1A2, PARP1
Column: oncotarget-08-77061-s003.xlsx-Cellular_Components-Unnamed_91
Caption: replication fork and the cytoskeletal regulatory Arp2/3 and CCT complexes (Supplementary Figure 2A and **Supplementary Table 2**)

Genes (18): RPS21, RPL27A, SET, ABCF1, YWHAZ, RPL18A, RPL36, RPS7, RPS9, USP7, RPS6, PRPF19, RPL35, RPL23, CCT4, DECR1, SRSF1, FARSB
Column: oncotarget-08-77061-s003.xlsx-Cellular_Components-Unnamed_92
Caption: replication fork and the cytoskeletal regulatory Arp2/3 and CCT complexes (Supplementary Figure 2A and **Supplementary Table 2**)

Genes (17): SRSF1, CORO1B, SSB, ACTL6A, ILF2, RPS5, RPL36, CCT6A, SF3B1, RPL35, YWHAZ, SF3B3, CCT8, RPS23, ABCF1, RPL18A, FARSA
Column: oncotarget-08-77061-s003.xlsx-Cellular_Components-Unnamed_93
Caption: replication fork and the cytoskeletal regulatory Arp2/3 and CCT complexes (Supplementary Figure 2A and **Supplementary Table 2**)

Genes (16): RPL38, EIF2A, RPS8, CCT4, RPS6, GTF2I, RPL36, SF3B2, SET, SUPT16H, CCT8, RPL35, RPS24, HSD17B4, SPIN1, SFPQ
Column: oncotarget-08-77061-s003.xlsx-Cellular_Components-Unnamed_94
Caption: replication fork and the cytoskeletal regulatory Arp2/3 and CCT complexes (Supplementary Figure 2A and **Supplementary Table 2**)

Genes (17): DDX5, PCNA, RPS7, RPL27A, RPA1, EIF4A1, SUPT16H, EIF2A, GEMIN7, ACTL6A, SF3B3, RPL38, RPL36, SMARCC2, RPS2, RPL18A, RPSA
Column: oncotarget-08-77061-s003.xlsx-Cellular_Components-Unnamed_95
Caption: replication fork and the cytoskeletal regulatory Arp2/3 and CCT complexes (Supplementary Figure 2A and **Supplementary Table 2**)

Genes (15): SMARCC2, MAP4, FARSB, PCNA, SF3B2, APEX1, RPS15A, YBX1, SF3B3, PSPC1, DHX9, CCT7, HNRNPA1, PRPF19, HSD17B4
Column: oncotarget-08-77061-s003.xlsx-Cellular_Components-Unnamed_96
Caption: replication fork and the cytoskeletal regulatory Arp2/3 and CCT complexes (Supplementary Figure 2A and **Supplementary Table 2**)

Genes (16): NMT1, RPS3, PRPF19, PARP1, SF3B1, PCNA, RPL36, MAP4, CCT8, GTF3C4, GEMIN7, YBX2, SF3B2, SUB1, RUVBL2, HNRNPA0
Column: oncotarget-08-77061-s003.xlsx-Cellular_Components-Unnamed_97
Caption: replication fork and the cytoskeletal regulatory Arp2/3 and CCT complexes (Supplementary Figure 2A and **Supplementary Table 2**)

Genes (16): PRPF19, SET, YBX2, SUPT16H, APEX1, ACTB, MTHFD1, RPS7, RPL38, PCNA, FARSA, SF3B1, CKMT1A, RACK1, PARP1, DDX1
Column: oncotarget-08-77061-s003.xlsx-Cellular_Components-Unnamed_98
Caption: replication fork and the cytoskeletal regulatory Arp2/3 and CCT complexes (Supplementary Figure 2A and **Supplementary Table 2**)

Genes (16): CCT4, PKM, ABCF1, GTF3C4, RPS3A, SUPT16H, RACK1, RPL30, RBM39, SSRP1, SET, ACTL6A, SF3B1, SRSF2, DNAJB1, RPS9
Column: oncotarget-08-77061-s003.xlsx-Cellular_Components-Unnamed_99
Caption: replication fork and the cytoskeletal regulatory Arp2/3 and CCT complexes (Supplementary Figure 2A and **Supplementary Table 2**)

Genes (16): ACTB, SRSF5, SSB, PSMC4, COPB2, RPL30, HNRNPH1, ABCF1, NUP153, SRSF1, PCBP2, SET, SORBS2, RUVBL1, GEMIN7, DNMT1
Column: oncotarget-08-77061-s003.xlsx-Cellular_Components-Unnamed_100
Caption: replication fork and the cytoskeletal regulatory Arp2/3 and CCT complexes (Supplementary Figure 2A and **Supplementary Table 2**)

Genes (18): SRSF1, SRP9, SORBS2, SPIN1, APEX1, SHMT2, RPL31, ACTL6A, SET, RPL23A, PPIB, RPL32, RPS4X, PSMC4, SSRP1, PARP1, ANP32A, MAP4
Column: oncotarget-08-77061-s003.xlsx-Cellular_Components-Unnamed_101
Caption: replication fork and the cytoskeletal regulatory Arp2/3 and CCT complexes (Supplementary Figure 2A and **Supplementary Table 2**)

Genes (16): NUP153, SORBS2, EIF2A, DYNC1H1, WDR11, RPL34, RPL37A, GTF3C4, PSMC1, TRIM28, RPL31, NUCLEOLIN, SPIN1, RPL18A, TUFM, DDX5
Column: oncotarget-08-77061-s003.xlsx-Cellular_Components-Unnamed_102
Caption: replication fork and the cytoskeletal regulatory Arp2/3 and CCT complexes (Supplementary Figure 2A and **Supplementary Table 2**)

Genes (16): RUVBL2, ACTB, RPL34, YWHAB, SHMT2, SMARCC2, RPL31, DNAJB1, YBX1, YWHAZ, CCT8, PRPSAP1, HSD17B4, ABCE1, ACTL6A, EIF2A
Column: oncotarget-08-77061-s003.xlsx-Cellular_Components-Unnamed_103
Caption: replication fork and the cytoskeletal regulatory Arp2/3 and CCT complexes (Supplementary Figure 2A and **Supplementary Table 2**)

Genes (16): RPL35, RPL34, CCT8, MSH6, HNRNPH1, RPS6, SRP9, RPL37A, YBX2, RPL24, GEMIN7, H1-4, TRIM28, HSD17B4, YBX1, BUB3
Column: oncotarget-08-77061-s003.xlsx-Cellular_Components-Unnamed_104
Caption: replication fork and the cytoskeletal regulatory Arp2/3 and CCT complexes (Supplementary Figure 2A and **Supplementary Table 2**)

Genes (15): PKM, YBX2, RPL27A, FEN1, RPS5, ACTL6A, YWHAB, ILF3, HSP90AB1, PCNA, RPL35, BUB3, SSRP1, H1-3, PARP1
Column: oncotarget-08-77061-s003.xlsx-Cellular_Components-Unnamed_105
Caption: replication fork and the cytoskeletal regulatory Arp2/3 and CCT complexes (Supplementary Figure 2A and **Supplementary Table 2**)

Genes (15): HSD17B4, SUPT16H, PKM, MRGBP, HNRNPA1, ACTB, RPL27A, FEN1, RPL24, SSRP1, RPL36, ABCF1, NUP153, MTHFD1, RBBP4
Column: oncotarget-08-77061-s003.xlsx-Cellular_Components-Unnamed_106
Caption: replication fork and the cytoskeletal regulatory Arp2/3 and CCT complexes (Supplementary Figure 2A and **Supplementary Table 2**)

Genes (14): COPB2, TCP1, RPL38, SHMT2, RPS8, ILF3, DNMT1, SPIN1, RPS15A, ANP32B, HSP90B1, SSRP1, MTHFD1, BUB3
Column: oncotarget-08-77061-s003.xlsx-Cellular_Components-Unnamed_107
Caption: replication fork and the cytoskeletal regulatory Arp2/3 and CCT complexes (Supplementary Figure 2A and **Supplementary Table 2**)

Genes (16): UBTF, TRIM28, RPL26, EIF2A, RPL36, PDS5A, HP1BP3, H1-5, HNRNPA0, COPB2, PRPF19, DNAJB1, MRGBP, ANP32A, SHMT2, SSRP1
Column: oncotarget-08-77061-s003.xlsx-Cellular_Components-Unnamed_108
Caption: replication fork and the cytoskeletal regulatory Arp2/3 and CCT complexes (Supplementary Figure 2A and **Supplementary Table 2**)

Genes (15): YWHAB, HSP90B1, TRIM28, PDS5A, SHMT2, RPL30, RPS7, RPL23, DECR1, HNRNPH1, DYNC1H1, ANP32A, RPS2, LYAR, RPL38
Column: oncotarget-08-77061-s003.xlsx-Cellular_Components-Unnamed_109
Caption: replication fork and the cytoskeletal regulatory Arp2/3 and CCT complexes (Supplementary Figure 2A and **Supplementary Table 2**)

Genes (17): YBX1, TRIM28, ILF2, RPL24, RPS2, CCT7, YWHAB, RPL27, RBBP7, SET, UBTF, RPL26, PDS5A, PARP1, DYNC1H1, ABCE1, SF3B3
Column: oncotarget-08-77061-s003.xlsx-Cellular_Components-Unnamed_110
Caption: replication fork and the cytoskeletal regulatory Arp2/3 and CCT complexes (Supplementary Figure 2A and **Supplementary Table 2**)

Genes (15): CCT4, RPL23, YWHAB, GTF2I, RPS3, SFPQ, RPL32, ILF3, TRIM28, RPL24, ACLY, SF3B2, ABCE1, SRSF1, H1-4
Column: oncotarget-08-77061-s003.xlsx-Cellular_Components-Unnamed_111
Caption: replication fork and the cytoskeletal regulatory Arp2/3 and CCT complexes (Supplementary Figure 2A and **Supplementary Table 2**)

Genes (15): SORBS2, PRPF19, PKM, RPL24, PSPC1, MRGBP, H1-3, TRIM25, RPL26, ILF2, SPIN1, PSMC4, SBDS, H1-4, RUVBL2
Column: oncotarget-08-77061-s003.xlsx-Cellular_Components-Unnamed_112
Caption: replication fork and the cytoskeletal regulatory Arp2/3 and CCT complexes (Supplementary Figure 2A and **Supplementary Table 2**)

Genes (15): SFPQ, RPS3A, H1-3, RPL18A, ILF3, UBTF, RPL31, YWHAE, MTHFD1, RUVBL1, SF3B1, HP1BP3, RBBP4, YWHAB, TRIM25
Column: oncotarget-08-77061-s003.xlsx-Cellular_Components-Unnamed_113
Caption: replication fork and the cytoskeletal regulatory Arp2/3 and CCT complexes (Supplementary Figure 2A and **Supplementary Table 2**)

Genes (15): DYNC1H1, COPB2, PSMC1, RBBP4, ANP32B, RPL34, PSPC1, RBM39, RPL28, YWHAE, RPL30, ILF3, RPL23, RPL24, LYAR
Column: oncotarget-08-77061-s003.xlsx-Cellular_Components-Unnamed_114
Caption: replication fork and the cytoskeletal regulatory Arp2/3 and CCT complexes (Supplementary Figure 2A and **Supplementary Table 2**)

Genes (14): ANP32B, DEK, RPS3A, RPL32, ILF3, CPT1A, ILF2, HSD17B4, SRP9, RPL29, SMARCC2, YWHAE, H1-5, FTSJ3
Column: oncotarget-08-77061-s003.xlsx-Cellular_Components-Unnamed_115
Caption: replication fork and the cytoskeletal regulatory Arp2/3 and CCT complexes (Supplementary Figure 2A and **Supplementary Table 2**)

Genes (15): UBTF, CPT1A, USP7, CCT6A, H1-5, HSP90B1, RPL29, RPL28, RPL31, HNRNPUL1, EIF2A, PCNA, H1-4, BUB3, PAK4
Column: oncotarget-08-77061-s003.xlsx-Cellular_Components-Unnamed_116
Caption: replication fork and the cytoskeletal regulatory Arp2/3 and CCT complexes (Supplementary Figure 2A and **Supplementary Table 2**)

Genes (14): CPT1A, UBTF, FEN1, RPL23, DECR1, TUFM, RPS2, SFPQ, RPL34, MAP4, CCT6A, KIF11, ANP32A, YWHAG
Column: oncotarget-08-77061-s003.xlsx-Cellular_Components-Unnamed_117
Caption: replication fork and the cytoskeletal regulatory Arp2/3 and CCT complexes (Supplementary Figure 2A and **Supplementary Table 2**)

Genes (13): SSRP1, RBBP7, PSPC1, GEMIN7, H1-3, RPL23, RPL37A, ILF2, YBX1, RPL29, YWHAZ, DECR1, DYNC1H1
Column: oncotarget-08-77061-s003.xlsx-Cellular_Components-Unnamed_118
Caption: replication fork and the cytoskeletal regulatory Arp2/3 and CCT complexes (Supplementary Figure 2A and **Supplementary Table 2**)

Genes (13): RPL13A, RBBP7, HNRNPH1, ABCE1, RPL35, RBBP4, HNRNPUL1, SHMT2, RPS3, UBTF, APEX1, GTF2I, ILF2
Column: oncotarget-08-77061-s003.xlsx-Cellular_Components-Unnamed_119
Caption: replication fork and the cytoskeletal regulatory Arp2/3 and CCT complexes (Supplementary Figure 2A and **Supplementary Table 2**)

Genes (13): RPL22, RPL26, EIF4A1, RPL23, GTF2I, SFPQ, PARP1, ACTB, H1-5, HNRNPUL1, RPL27A, G3BP1, ZNF207
Column: oncotarget-08-77061-s003.xlsx-Cellular_Components-Unnamed_120
Caption: replication fork and the cytoskeletal regulatory Arp2/3 and CCT complexes (Supplementary Figure 2A and **Supplementary Table 2**)

Genes (14): MCM3, RPL36, ILF2, YWHAB, PFKM, FARSB, SFPQ, HNRNPUL1, SRSF1, RPL21, NCBP2, EIF4A1, YBX2, RPL26
Column: oncotarget-08-77061-s003.xlsx-Cellular_Components-Unnamed_121
Caption: replication fork and the cytoskeletal regulatory Arp2/3 and CCT complexes (Supplementary Figure 2A and **Supplementary Table 2**)

Genes (13): ABCF1, STK38, FUBP1, CCT6A, RPL27, NCBP2, RPS4X, RPL22, RUVBL2, SPTAN1, SFPQ, FARSB, RPL38
Column: oncotarget-08-77061-s003.xlsx-Cellular_Components-Unnamed_122
Caption: replication fork and the cytoskeletal regulatory Arp2/3 and CCT complexes (Supplementary Figure 2A and **Supplementary Table 2**)

Genes (13): PKM, HNRNPUL1, DECR1, RPL24, HP1BP3, STK38, RPL21, NUCLEOLIN, RUVBL1, SF3B3, RUVBL2, SNRPD1, ACLY
Column: oncotarget-08-77061-s003.xlsx-Cellular_Components-Unnamed_123
Caption: replication fork and the cytoskeletal regulatory Arp2/3 and CCT complexes (Supplementary Figure 2A and **Supplementary Table 2**)

Genes (13): SNRPD2, SFPQ, EML4, ILF3, RPL24, SNRPD1, SF3B2, RBM39, RUVBL1, DNM2, PRMT1, MCM3, EIF2A
Column: oncotarget-08-77061-s003.xlsx-Cellular_Components-Unnamed_124
Caption: replication fork and the cytoskeletal regulatory Arp2/3 and CCT complexes (Supplementary Figure 2A and **Supplementary Table 2**)

Genes (13): RPS4X, TRIM25, SBDS, RPS2, SNRPD2, TOP1, RPL21, RUVBL1, NCBP2, PRPF19, RPL28, RBM39, FARSA
Column: oncotarget-08-77061-s003.xlsx-Cellular_Components-Unnamed_125
Caption: replication fork and the cytoskeletal regulatory Arp2/3 and CCT complexes (Supplementary Figure 2A and **Supplementary Table 2**)

Genes (13): SRP9, ILF3, FARSA, RPS3A, RBM39, SF3B1, DNM2, SND1, YBX1, RPL29, TOP1, NUCLEOLIN, STK38
Column: oncotarget-08-77061-s003.xlsx-Cellular_Components-Unnamed_126
Caption: replication fork and the cytoskeletal regulatory Arp2/3 and CCT complexes (Supplementary Figure 2A and **Supplementary Table 2**)

Genes (13): SND1, PYM1, TUFM, NCBP2, USP7, RPL30, SNRPD1, RPL23, SRP9, ARCN1, YWHAE, PCBP2, RPS3
Column: oncotarget-08-77061-s003.xlsx-Cellular_Components-Unnamed_127
Caption: replication fork and the cytoskeletal regulatory Arp2/3 and CCT complexes (Supplementary Figure 2A and **Supplementary Table 2**)

Genes (13): SNRPD2, EIF4A1, PPP4R2, YBX2, PYM1, USP7, RPL28, ILF2, CPOX, TUFM, SET, ANP32A, STK38
Column: oncotarget-08-77061-s003.xlsx-Cellular_Components-Unnamed_128
Caption: replication fork and the cytoskeletal regulatory Arp2/3 and CCT complexes (Supplementary Figure 2A and **Supplementary Table 2**)

Genes (12): SNRPD1, TUFM, YWHAZ, TOP1, CPOX, DNAJC2, FARSB, RPL13A, RPL32, CPT1A, COPB2, FTSJ3
Column: oncotarget-08-77061-s003.xlsx-Cellular_Components-Unnamed_129
Caption: replication fork and the cytoskeletal regulatory Arp2/3 and CCT complexes (Supplementary Figure 2A and **Supplementary Table 2**)

Genes (12): KHDRBS1, RUVBL1, RPL29, DNAJC2, PYM1, SORBS2, YWHAZ, RPL22, SNRPD2, RPS3A, RPL35, RPS27A
Column: oncotarget-08-77061-s003.xlsx-Cellular_Components-Unnamed_130
Caption: replication fork and the cytoskeletal regulatory Arp2/3 and CCT complexes (Supplementary Figure 2A and **Supplementary Table 2**)

Genes (12): RPL31, PCBP2, TOP1, YWHAG, RBM39, CPOX, TBC1D9, H1-4, RPS27A, HNRNPUL1, ACTN4, RPL27A
Column: oncotarget-08-77061-s003.xlsx-Cellular_Components-Unnamed_131
Caption: replication fork and the cytoskeletal regulatory Arp2/3 and CCT complexes (Supplementary Figure 2A and **Supplementary Table 2**)

Genes (13): FARSA, SNRPN, RPS15A, ACTN4, RPL34, RPL35, RPL21, KIF11, DYNC1H1, RPS27A, RPL23, RPL36, PYM1
Column: oncotarget-08-77061-s003.xlsx-Cellular_Components-Unnamed_132
Caption: replication fork and the cytoskeletal regulatory Arp2/3 and CCT complexes (Supplementary Figure 2A and **Supplementary Table 2**)

Genes (12): RPL36, CPOX, HNRNPA2B1, ACTN4, WDR11, SRP9, RPL27A, RPL38, SNRPN, H1-3, H1-4, ILF2
Column: oncotarget-08-77061-s003.xlsx-Cellular_Components-Unnamed_133
Caption: replication fork and the cytoskeletal regulatory Arp2/3 and CCT complexes (Supplementary Figure 2A and **Supplementary Table 2**)

Genes (12): ACTN1, RPL38, SF3B3, RPL36, RPS27A, RBBP4, TUFM, SNRPN, HNRNPA2B1, ACTL6A, KIF11, RPL22
Column: oncotarget-08-77061-s003.xlsx-Cellular_Components-Unnamed_134
Caption: replication fork and the cytoskeletal regulatory Arp2/3 and CCT complexes (Supplementary Figure 2A and **Supplementary Table 2**)

Genes (12): SF3B2, RPL38, ACTN4, RPA1, RPL21, HNRNPA2B1, ACTN1, HNRNPR, ANP32B, H1-3, HSD17B4, PPP4R2
Column: oncotarget-08-77061-s003.xlsx-Cellular_Components-Unnamed_135
Caption: replication fork and the cytoskeletal regulatory Arp2/3 and CCT complexes (Supplementary Figure 2A and **Supplementary Table 2**)

Paper: PMC5652764 (part 2 of 3)
